Paper: PMC12027435
Gene lists read by software from the paper's tables and supplementary files (Rummagene). Names were converted to human gene symbols, whatever the organism studied; row order is not kept.

Column: ijms-26-03503.nxml-Table_1-Receptor_RTK
Genes (6): AXL EGFR KDR MET NF1 PDGFRB

Column: ijms-26-03503.nxml-Table_2-RTK
Genes (6): AXL EGFR ERBB2 KDR MET PDGFRB
